Paper: PMC11030520
Source: Rummagene, which extracts columns of genes from supplementary tables. Genes are given as human symbols even where the study used another organism, and not in the table's order.

Column: media-2.xlsx-Index-Sheet_name
Genes (15): RPS24 RPS21 RPS20 RPS13 RPS23 PSMD1 RPS17 RPS25 RPS27 RPS15 RPS5 RPS26 RPS18 RPS19 RPS16
